Gene lists read by software from the paper's tables and supplementary files (Rummagene). Names were converted to human gene symbols, whatever the organism studied; row order is not kept.

Genes (391): ABHD6 ACCSL ACE ACR ADAM19 ADCY7 ADGRA2 ADORA1 ADRA2A AGR2 AJM1 AK7 AK9 ALDH1L2 ALOX5AP ANGPT1 APBA2 APOD ARFGEF3 ARHGEF39 ARMC2 ARMC3 ASNS ASPG ASPM ATAD5 ATF4 ATG10 ATP2A3 AURKA B3GNT4 BARD1 BCAN BCO2 BEAN1 BHLHA15 BHLHE23 BIRC5 BLTP1 BUB1 BUB1B C1QL3 C1QTNF2 C1QTNF6 C1S C8G CA2 CACNA1D CALHM3 CAMKK2 CAPN2 CASS4 CCDC181 CCDC39 CCDC89 CCKBR CCL19 CCNA1 CCNA2 CCNE2 CDC20 CDC45 CDC7 CDCA7 CDH20 CDK1 CDK2 CENPF CENPI CENPK CENPL CENPM CENPO CENPP CENPW CEP112 CEP135 CEP55 CFAP221 CFAP65 CFAP91 CFAP96 CGN CHDH CHEK1 CHRNA7 CHTF8 CIITA CIP2A CIT CLIP2 CLSPN CLU CNGA4 COL14A1 COL25A1 COL28A1 COL3A1 COL4A5 COL4A6 COL5A1 COLEC12 CRACR2A CREB3L2 CTSO CXCL12 CYP24A1 CYP7A1 DCDC2 DEUP1 DGKD DIAPH3 DKK3 DLGAP5 DNA2 DNAAF1 DNAI3 DNAI4 DNER DOCK3 DOCK5 DONSON DPP4 DRC11 DSCC1 DTL E2F7 E2F8 EAF2 EDNRA EFCAB11 EFHC2 ELOVL2 EPHB6 ERCC6L EVC2 EVPL EXO1 FAAP24 FAM219A FANCA FANCB FANCD2 FANCF FANCL FAP FBLN1 FBXL13 FBXO15 FBXO39 FBXO43 FETUB FHL2 FJX1 FLVCR2 FNDC10 FRAS1 FSIP1 GALNT14 GALNT6 GALNT9 GAS2L3 GAS7 GGT1 GINS2 GMNC GNRHR GPX3 GRIP2 GSDME GTSE1 GUCY1B1 HARBI1 HAUS1 HELLS HEXB HMGB2 HMMR HOMER1 HYLS1 IL12RB2 IRAK1BP1 ITGB3BP KCNJ16 KCNT2 KERA KIF11 KIF15 KIF18B KIF23 KIF24 KIF2C KIFC1 KNTC1 KPNA2 LAMA1 LEFTY2 LGR5 LIG1 LPAR1 LRRC17 LRRC3B LRRC75A LUM MAD2L1 MAFF MCM10 MCM2 MCM3 MCM5 MCM6 MCPH1 MDH1B MDK MDN1 MEIG1 MELK MELTF MFAP2 MIS12 MMP1 MMP10 MMP9 MMS22L MORN2 MTBP MTFR2 MXRA5 MYB MYBL1 MYO1A MYO1H MYOM1 NAV3 NCAM1 NCAPG NCAPG2 NEK2 NFASC NIPAL4 NKD1 NMRAL1 NMRK2 NPDC1 NR4A2 NRXN3 NTN3 NTS NUF2 NUSAP1 ODF2L OGN OLFML1 ORC1 ORM1 OSGIN2 PARPBP PASK PATL2 PBK PCSK4 PDE3A PDGFA PDGFRL PDZRN4 PEAK1 PFN4 PHGDH PHOSPHO1 PHYKPL PI15 PIKFYVE PIWIL1 PKHD1 PLA2G4A PLK1 PLK4 PLXDC1 POLQ PPM1L PPP1R36 PPP1R3C PRC1 PRCP PROC PRR5 PSAT1 PSD2 PSD3 PSPH PTPRC PTX3 PXDN PXDNL RACGAP1 RAD51 RAD52 RARRES2 RASD1 RBM24 RBM46 REN RFC3 RLN1 ROR2 RRM1 RRM2 RSPH14 RTTN RUMY1 SAXO2 SCG5 SCIN SERPINB2 SESN1 SESN2 SFR1 SHCBP1 SHOX2 SKA3 SLBP SLC10A4 SLC16A12 SLC16A5 SLC17A9 SLC1A4 SLC22A3 SLC25A4 SLC26A4 SLC37A2 SLC51B SLC67A1 SLC6A17 SLC7A11 SLC7A7 SLC7A9 SLC9A2 SLCO2A1 SLITRK3 SMC2 SMOX SNX30 SOX30 SPC25 SPTBN5 SRPX SRXN1 SSTR2 ST6GAL2 ST7 STOML3 STRIP2 SYK SYTL2 TBXT TENM2 TERF1 THBS2 TIPE1 TK1 TMEM132B TMEM132E TMEM200A TMEM269 TMOD1 TMPRSS9 TNFRSF10B TNFRSF19 TNFRSF6B TOP2A TPX2 TRABD2A TRAIP TRIP13 TSGA10 TSNAXIP1 TSPAN19 TTC29 TTK TUBA4B TYMS UBE2C UBE2T UHRF1 UTS2 VCAN VEPH1 VSTM4 VWCE WDHD1 ZZEF1
Column: 12864_2021_7634_MOESM1_ESM.xlsx-DEG-Unnamed_7
Caption: from both laying and non-laying hens were found as excellent quality sequences (Supplementary Table S**1**)  Additional file 1: Table S1. Filtration and alignment summary of RNA-Seq Reads from magnum in laying and non-laying hens. Table S2. Summary of magnum RNA-Seq data mapping to the chicken genome (Galgal5.0). Table S3. Differentially expressed genes at FDR_BH < 0.05 and FC > 3 in the magnum of laying and non-laying hens. Table S4. Correlation between RNA-seq and qPCR data of relative gene expression in magnum of laying and non-laying hens. Table S5. List of primers for the candidate genes used in qPCR assay. Primers for the candidate genes were designed using Primer Blast tool of NCBI with filters of amplicon size between 100 and 250 bp, primers must span an exon-exon junction, melting point between 55 and 60 °C with other filters set at default

Genes (16): ACE ASNS CAPN2 CGN GPX3 MELTF MMP1 MMP10 MMP9 PHGDH PROC PSAT1 PSPH REN RLN3 TMPRSS9
Column: 12864_2021_7634_MOESM1_ESM.xlsx-Correlation-Supplementary_Table_S4_Correlation_between_RNA-seq_and_qPCR_data_of_relative_gene_expression_in_magnum_of_laying_and_non-laying_hens

Genes (16): ASNS ATG10 CAPN2 CGN GPX3 MELTF MMP1 MMP10 MMP9 PHGDH PROC PSAT1 PSPH REN RLN3 TMPRSS9
Column: 12864_2021_7634_MOESM1_ESM.xlsx-Primer_sequences-Unnamed_2

Genes (29): ARHGAP19 ASPM BORA BRCA1 BUB1 BUB1B CCNB3 CDCA7 CENPE CENPF CENPI E2F7 ECT2 GTSE1 KIF15 KIF2C KIF4A KNTC1 MELK NEK2 NUF2 NUSAP1 PLK1 PTX3 RACGAP1 RRM2 SMC2 STMN1 TOP2A
Column: 12864_2021_Article_7634.nxml--Gene_Name
Caption: Table S1. Mapping results to the chicken genome database showed that an average of 93.4**2**  The 30 most down-regulated DEGs in the magnum of laying compared to non-laying hensRACGAP1ECT2PLK1BUB1SMC2BUB1BNUF2RRM2CDCA7CENPFNEK2ASPMBRCA1TOP2ANUSAP1BORAKIF15CCNB3ARHGAP19STMN1E2F7KNTC1PTX3CENPIGTSE1KIF2CGga.19339MELKKIF4ACENPE

Paper: PMC8088581
